Paper: PMC5035568
Source: Rummagene, which extracts columns of genes from supplementary tables. Genes are given as human symbols even where the study used another organism, and not in the table's order.

Column: v1.xml-Table_1-Gene_name
Genes (6): EBNA1BP2, EZR, ITGA2, ITGA3, RRAS, CDK6

Column: v1.xml-Table_2-Gene
Genes (14): ITGA3, BLM, RRAS, EBNA1BP2, WRN, ITGA2, TGFBR2, CDK6, GAPDH, SMAD3, ITGB4, CENPA, EZR, PTK2
